Paper: PMC8283003
Gene lists read by software from the paper's tables and supplementary files (Rummagene). Names were converted to human gene symbols, whatever the organism studied; row order is not kept.

Column: Data_Sheet_1.xlsx-m6A-related_genes-m6A-related_genes
Caption: Click here for additional data file
Genes (22): ALKBH3 ALKBH5 FTO HNRNPA2B1 HNRNPC IGF2BP1 IGF2BP2 IGF2BP3 METTL14 METTL16 METTL3 RBM15 RBM15B RBMX VIRMA WTAP YTHDC1 YTHDC2 YTHDF1 YTHDF2 YTHDF3 ZC3H13

Column: Data_Sheet_1.xlsx-m6A-related_genes_expression-id
Caption: Click here for additional data file
Genes (21): ALKBH3 ALKBH5 FTO HNRNPA2B1 HNRNPC IGF2BP1 IGF2BP2 IGF2BP3 METTL14 METTL16 METTL3 RBM15 RBM15B VIRMA WTAP YTHDC1 YTHDC2 YTHDF1 YTHDF2 YTHDF3 ZC3H13

Column: Data_Sheet_1.xlsx-m6A_uniCox-id
Caption: Click here for additional data file
Genes (20): ALKBH3 ALKBH5 FTO HNRNPA2B1 HNRNPC IGF2BP2 IGF2BP3 METTL14 METTL16 METTL3 RBM15 RBM15B VIRMA WTAP YTHDC1 YTHDC2 YTHDF1 YTHDF2 YTHDF3 ZC3H13
